Paper: PMC5937018
Gene lists read by software from the paper's tables and supplementary files (Rummagene). Names were converted to human gene symbols, whatever the organism studied; row order is not kept.

Column: v1.xml-Table_1-Genes
Genes (26): ARX, BRAF, CACNA1C, CDKL5, CHD7, CNTNAP2, FMR1, FOXG1, HPRT1, KRAS, MAP2K1, MBD5, MECP2, MED12, NSD1, PTEN, PTPN11, RAF1, SHANK3, SLC6A8, SLC9A6, SOS1, TCF4, TSC1, TSC2, UBE3A

Column: v1.xml-Table_2-Candidate_Gene
Genes (9): CHRNA7, LIMK1, MBD5, NLGN3, NLGN4X, NRXN1, PTCHD1, SHANK3, UBE3A

Column: v1.xml-Table_3-Gene_symbol
Genes (47): ABCC12, ADGRV1, AFF2, AMT, ANK3, ANOS1, ARID5A, BCORL1, CAPRIN1, CEP170B, CHD8, CLTCL1, DGAT2L6, DNMT3A, DYRK1A, GRIN2B, IFIH1, KATNAL2, KCNQ2, KIRREL3, LAMC3, LUZP4, MECP2, MICAL2, NCKAP5L, NEXMIF, NLGN4X, NTNG1, PAH, PCDH11X, PEX7, PKHD1L1, POGZ, POMGNT1, SCN1A, SCN2A, SRPX2, SYNE1, TMLHE, UBE3B, USH2A, USP54, VIP, VPS13B, WWC3, ZC3H12B, ZNF18
